Paper: PMC12624821
Source: Rummagene, which extracts columns of genes from supplementary tables. Genes are given as human symbols even where the study used another organism, and not in the table's order.

Column: ADBI-9-e00730-s001.docx-0-Gene_name
Genes (8): ACSL6, COL6A2, GAPDH, IGF2, LIN28B, NEFL, PROM1, SOX2
